Paper: PMC12590637
Gene lists read by software from the paper's tables and supplementary files (Rummagene). Names were converted to human gene symbols, whatever the organism studied; row order is not kept.

Column: 12964_2025_2498_MOESM1_ESM.docx-2-Gene
Genes (6): CXCL5 CCL5 CXCL9 GAPDH PTPN11 IRF1
